Gene lists read by software from the paper's tables and supplementary files (Rummagene). Names were converted to human gene symbols, whatever the organism studied; row order is not kept.

Genes (30): ACAT2 AGK AHSA1 CLCNKB EPHA4 ERBB2 ERCC4 FAM162B FCGRT GTPBP8 HPS3 IL23A IPO7 IRX3 ME3 MYL6B NDUFAF3 NOXRED1 PTH1R RELCH RELL1 SETD4 SLC10A5 SLC6A16 TMEM253 TMEM50A TRPM4 ULBP3 VAPA ZFYVE9
Column: biomedicines-09-00658.nxml--Overlap_Genes

Paper: PMC8229744
